Paper: PMC9822956
Source: Rummagene, which extracts columns of genes from supplementary tables. Genes are given as human symbols even where the study used another organism, and not in the table's order.

Column: 41523_2022_504_MOESM1_ESM.xlsx-Supplementary_Table_2-Supplementary_Tables_Legend; 41523_2022_504_MOESM1_ESM.xlsx-Supplementary_Table_2-Unnamed_2
Caption: efficacy. pCR (RCB 0) was achieved in 2 of 26 patients (7.7%; 95% CI 0.9–25.**1**)  Supplementary Tables Legend
Genes (157): TICRR KIF14 NCAPH H3C12 ESPL1 ABCC5 CKAP2L KNL1 TPX2 KIF15 LMNB1 KIFC1 GTSE1 EXO1 SKA3 H2BC13 FANCD2 RFC2 KIF11 ARHGEF37 AURKB REXO5 HELLS MKI67 BUB1B IRS4 KIF20A NDC80 E2F1 TTK H2AC21 C21orf58 NCAPG PCLAF UBE2T ACCS CDCA7 MELK CHEK1 DEK FAM111B STIL CDKN3 TMEM97 ACSS1 DLGAP5 ATAD2 MTLN KLHDC8B KIF23 KIF18B BLM ARHGAP11A BIRC5 RACGAP1 DTL NUSAP1 ASPM WDR62 CCNB1 PLK4 GINS1 WDHD1 MYBL2 TOP2A MCM10 KIF18A GPSM2 WDR76 CEP55 RRM2 NCAPG2 H2AC12 H2AC20 BUB1 SPC24 CENPW TK1 HJURP ZNF367 HMMR KNTC1 CCT6A ALAD USP1 H2AX HMGB2 UBE2S ALKBH2 CDCA3 PRC1 PTPRJ H3C7 KIF2C IQGAP3 H1-4 SPAG5 NUF2 TGOLN2 CDC6 TYMS H1-5 DHFR BRIP1 H3C15 ITGB3BP PKMYT1 CDCA5 ZER1 H2BC11 CLSPN TROAP CENPU MAD2L1 H2AC11 DBF4 CCNA2 C5AR2 CIT NEK2 CLSTN3 ZWINT CDC25A PSAP UHRF1 H2AC16 TEDC2 PLK1 H4C1 STMN1 CDCA7L CENPF ARHGEF39 POLE2 MXD3 PCNA CCDC85B H2BC17 H2AZ1 H3C1 CENPE H4C3 H2AC4 NEIL3 CCP110 CYB5R1 H2BC4 ANLN KIF4A SGO2 CENPM H4C2 RMI2 ESCO2 CDC45 SKA1 H2AC14
